Paper: PMC8933416
Source: Rummagene, which extracts columns of genes from supplementary tables. Genes are given as human symbols even where the study used another organism, and not in the table's order.

Column: 41398_2022_1874_MOESM4_ESM.docx-0-ensg
Caption: 27 and chromatin interaction mapping (n = 62) modules (total n = 101) (Table **S4**)  Supplementary Table S4
Genes (82): ABT1, BTN3A2, BTN3A3, C4A, CARMIL1, CCHCR1, CLBA1, FLOT1, FSHR, GABBR1, GPX6, GTF2H4, H1-1, H1-3, H1-5, H2AC11, H2AC13, H2AC7, H2BC11, H2BC12, H2BC13, H2BC15, H3C12, H3C4, H4C11, H4C3, H4C8, HFE, HLA-A, HLA-C, HLA-E, HLA-F, HLA-G, HMGN4, MAS1L, MTA1, NKAPL, OR10C1, OR11A1, OR12D3, OR14J1, OR2B3, OR2B6, OR2H1, OR2H2, OR2J1, OR2J2, OR2J3, OR2W1, OR5V1, PGBD1, PLD4, POM121L2, PRSS16, PSORS1C1, RPP21, SCAND3, SCGN, STON1-GTF2A1L, TEX22, TMEM121, TRIM10, TRIM15, TRIM26, TRIM27, TRIM39, TRIM39-RPP21, TRIM40, TUBB, UBD, VARS2, ZKSCAN3, ZKSCAN4, ZKSCAN8, ZNF165, ZNF184, ZNF311, ZSCAN12, ZSCAN16, ZSCAN23, ZSCAN31, ZSCAN9

Column: 41398_2022_1874_MOESM4_ESM.docx-0-gene_symbol
Caption: 27 and chromatin interaction mapping (n = 62) modules (total n = 101) (Table **S4**)  Supplementary Table S4
Genes (103): ABT1, BTN3A2, BTN3A3, C4A, CARMIL1, CCHCR1, CLBA1, FLOT1, FSHR, GABBR1, GPX6, GTF2H4, H1-1, H1-3, H1-5, H2AC11, H2AC12, H2AC13, H2AC14, H2AC15, H2AC16, H2AC17, H2AC4, H2AC7, H2AC8, H2BC11, H2BC12, H2BC13, H2BC14, H2BC15, H2BC17, H3C1, H3C10, H3C11, H3C12, H3C2, H3C4, H3C6, H4C1, H4C11, H4C12, H4C13, H4C2, H4C3, H4C5, H4C8, H4C9, HFE, HLA-A, HLA-C, HLA-E, HLA-F, HLA-G, HMGN4, MAS1L, MTA1, NKAPL, OR10C1, OR11A1, OR12D2, OR12D3, OR14J1, OR2B3, OR2B6, OR2H1, OR2H2, OR2J1, OR2J2, OR2J3, OR2W1, OR5V1, PGBD1, PLD4, POM121L2, PRSS16, PSORS1C1, RPP21, SCAND3, SCGN, STON1-GTF2A1L, TEX22, TMEM121, TRIM10, TRIM15, TRIM26, TRIM27, TRIM39, TRIM39-RPP21, TRIM40, TUBB, UBD, VARS2, ZKSCAN3, ZKSCAN4, ZKSCAN8, ZNF165, ZNF184, ZNF311, ZSCAN12, ZSCAN16, ZSCAN23, ZSCAN31, ZSCAN9
